Gene lists read by software from the paper's tables and supplementary files (Rummagene). Names were converted to human gene symbols, whatever the organism studied; row order is not kept.

Genes (18): JAK2, MET, CCNE1, KAT6A, CCND3, CCND1, CDKN2A, NKX2-1, ERBB2, PTPRD, KRAS, EGFR, MCL1, MDM2, CDK3, TERT, CDK4, ZNF217
Column: NIHMS629713-supplement-Supllementary_information_2.xlsx-S_Table_6-Copy_Number-Unnamed_8
Caption: matched normal material from 230 previously untreated lung adenocarcinoma patients who provided informed consent (**Supplementary Table 1**)

Genes (90): APBA2, TUBA3C, ABR, CPM, ATP5MC3, EEF1A2, TLE5, CCND1, CCKAR, PTPRD, MECOM, KRAS, ALDH3A1, ACTB, EPHA3, TCIM, ATP5F1D, CAPN5, BICD1, ARNT, DDAH1, ACAA1, ACACB, ACTL6A, ELSPBP1, TBL1X, C6, EGFR, ADRA1D, LRP1B, ASPH, SERPINA3, ADCY2, CDKN2A, ADAM8, ADARB2, NKAIN2, GPR143, AAMP, CCR6, ADD1, ATP4A, ABCD1, ACTC1, APC, CAPZA2, AADAC, ACAT2, CDK4, ADGRB3, CST1, BYSL, A2M, CCT6A, ABCA4, ERBB2, ACR, ATP6AP1, MET, GABRA3, ACADSB, CYP24A1, ACTN4, AGA, NELL2, NAT1, FNTA, ANGPT2, AANAT, MCL1, ADRA1B, BCL2, ATP5F1E, NKX2-1, AK2, BRS3, ACAT1, LAMA3, ATP5F1A, ADAR, SSPN, ENTPD6, TERT, DMRT1, ANK1, ALPL, AQP4, AARS1, NDUFS6, APLP1
Column: NIHMS629713-supplement-Supllementary_information_2.xlsx-S_Table_6-Copy_Number-Unnamed_9
Caption: matched normal material from 230 previously untreated lung adenocarcinoma patients who provided informed consent (**Supplementary Table 1**)

Genes (89): GPR31, ARHGAP4, BCKDHB, ACADVL, GRB7, CAV1, BMP5, BCL9, BAGE, ACOX1, DEFA1, IDI1, EGFR, RASSF8, ADORA3, ACTN1, FGF19, ACADL, AP1G1, ALDH1A1, SEC61G, ACVR2B, SDHA, ATP5F1A, ADAM10, CYP27B1, ADAM2, ALPL, NAT2, CTSZ, ACADS, ACRV1, ACADM, AKT2, CCNE1, TWF1, ATP4A, CCND3, CLNS1A, AZU1, FGD4, CPT1A, SLC25A4, NPBWR2, DHX15, FOXD4, CLDN11, NKX2-8, ARNT, ACAA1, CDH7, AMH, TRIM23, ADRB2, ABCA1, AHR, CST2, RERE, CDKN2B, NPC1, CST1, CCR6, APBA2, PFDN4, POMK, ACTA2, JAG1, BNIP3, SSPN, MDM2, C7, BCL2, IDO2, GBE1, ZMYM2, ADRA1B, TBL1X, IFNG, ARSA, ADRA2C, APP, CLIC2, NKAIN2, CA8, CD40LG, ALDH3A2, CHRNB3, CHN1, AHSG
Column: NIHMS629713-supplement-Supllementary_information_2.xlsx-S_Table_6-Copy_Number-Unnamed_10
Caption: matched normal material from 230 previously untreated lung adenocarcinoma patients who provided informed consent (**Supplementary Table 1**)

Genes (87): DNAH8, LYZ, ALDH2, CDKN1A, AGXT, CST3, PNMT, ZMYND11, ATP5F1D, SLC6A3, RERE, MYEOV, IDO1, EYA4, ACP3, CAV2, PLD1, CAPNS1, APOD, BIK, MBIP, RBBP8, ATP5PF, RASSF8, DEFA3, LANCL2, ADRB2, METTL1, APLP1, NIPSNAP2, APLP2, CASP3, CD22, FAM9B, BMP5, CHRNA7, B2M, RBPJ, AVP, ADAM8, CTSK, BCL9, ATP2B3, FGF3, ALDH1B1, BHLHE41, EDN3, CHRNA1, ACYP1, CST2, CYB5A, ANXA6, HGSNAT, ZMYM5, ABCD2, CHKB, MYO7A, MLANA, C1QA, MAGEA10, CYP2E1, CTAG1B, KIF25, PRKCI, DST, ZNF217, APBB2, C9, ARSB, ANXA2, IKBKB, CXADR, DRG2, BCL2, ALOX12, APOBEC1, KCNQ2, ACY1, AGL, ALDH1A1, CIRBP, HTR1F, CEBPD, CDH7, ADORA3, ACTG1, ADRA1A
Column: NIHMS629713-supplement-Supllementary_information_2.xlsx-S_Table_6-Copy_Number-Unnamed_11
Caption: matched normal material from 230 previously untreated lung adenocarcinoma patients who provided informed consent (**Supplementary Table 1**)

Genes (95): ATP4A, AFDN, BACH1, RHOH, BCL6, CST3, RIOK3, CNN2, APAF1, ATF2, SLC9A3, ASAH1, ADRB3, APC, FGF4, ALOX12B, CLPS, SCAF11, ANXA1, GLDC, ADD3, DEFA4, LMNTD1, DCC, LOC100533997, ATP5PO, CDH2, CTSK, NCAM2, BFSP1, BCHE, DOCK1, ADGRB2, AKT1, CRH, GLO1, GABRA5, TCAP, BCAS1, MDM2, WDR37, CCNE1, CDH6, PLAT, BUB1B, ELF4, ALPI, APRT, VOPP1, SOD3, ADAM18, POTEA, ALDH1B1, MYT1, PRKCI, TSPO, ESR1, DCTD, TEX28, C1QB, PRIM2, CEBPA, CTSS, MET, DST, MPHOSPH8, ATP6AP1, APOBEC1, CYB5A, APOA1, APBA2, NDUFC2, CST4, BIRC5, DAB2, ALAS1, CLCN3, POU1F1, CPT1B, ACTL6A, AZU1, ALDH7A1, DGKB, SKIL, BHLHE41, GNAS, FOXO3B, AGL, ANGPT2, ARHGDIB, TSPAN31, ALX3, ANXA6, BGLAP, MRGPRD
Column: NIHMS629713-supplement-Supllementary_information_2.xlsx-S_Table_6-Copy_Number-Unnamed_12
Caption: matched normal material from 230 previously untreated lung adenocarcinoma patients who provided informed consent (**Supplementary Table 1**)

Genes (95): AMT, APOA4, POLB, VSTM2A, PSPC1, BDKRB1, STX16, AQP9, ATP6V1B2, LMNTD1, MPPED1, ART4, TYMP, ARL1, ARHGDIB, CD22, CAPN3, ZFHX3, ANGPT2, AVPR2, GLP1R, C1QC, SLC2A2, F11, CTSS, DEFA5, BMP2, GABRB3, ALPP, FUCA2, RAP1B, STARD3, INSL4, CDH7, TRIM23, ECM1, DIP2C, CYP7A1, GSDME, BCL6, DCTD, IGHMBP2, BACH1, BSPH1, CFD, CHRNB2, PHKG1, AMPD1, DLX1, BDH1, DKC1, F9, ADAM9, ACVR2B, TERT, CCNC, AK2, ECHS1, SKIL, BHMT, CDH9, FGF10, RMC1, CST4, DCC, PTP4A1, APBA1, APC, CST5, PRKN, HCN2, TSFM, ARG2, BLVRB, PROS1, C1QA, WNT2, CEBPG, APOH, MAPK14, ATP5ME, MRGPRF, BAGE, CPE, ADK, SLC34A2, TMPRSS15, DOK5, OPRL1, BUB1B, ALDOB, FLII, FECH, OMP, ASAH1
Column: NIHMS629713-supplement-Supllementary_information_2.xlsx-S_Table_6-Copy_Number-Unnamed_13
Caption: matched normal material from 230 previously untreated lung adenocarcinoma patients who provided informed consent (**Supplementary Table 1**)

Genes (92): ANXA1, CAPN3, FNTA, APEH, ART4, DCTD, DNAH8, ACY1, GABRG3, TPTE2, IKZF3, FECH, AP2M1, BDH1, ASCL1, TRIP13, ADRA2A, KCNJ12, CKS1B, APOC3, ANK1, CHKB, BAGE, ARID3A, TRIM23, ALOX15, BGN, ALPG, CXADR, HSPA13, CTDSP2, TCIM, CDH10, ACSL1, C1R, BAG2, FOXA2, BTF3, AMPD2, FYB1, ROBO1, CHRM5, TSHZ2, CEBPA, IRAK4, F11, CST5, INPP5A, PAK1, BSG, LARP4B, AUH, BDKRB2, ARHGDIA, DEFA6, AK4, ATP6V1B2, BDKRB1, GPR31, CA6, CDC25B, SLC2A2, PSPH, YEATS4, JAK2, ECM1, SLC20A2, NKX3-2, C1QB, PDCD2, SLC35D4, TPCN2, CYB5A, ST7, MAPK11, BMP1, ENSA, GUCA1A, CGA, TESMIN, GPC4, ETV1, COX6B1, B2M, VAPB, PPARGC1A, KDSR, CAPNS1, DLX2, PTK6, DNASE1L1, ARSB
Column: NIHMS629713-supplement-Supllementary_information_2.xlsx-S_Table_6-Copy_Number-Unnamed_14
Caption: matched normal material from 230 previously untreated lung adenocarcinoma patients who provided informed consent (**Supplementary Table 1**)

Genes (90): FAT1, SLC38A2, APBA1, MAPK12, CNR1, EFNA2, GUCA1B, DEFB1, ALPL, ADCY5, CPT1B, ASAH1, EVX1, AOX1, CAPZB, PSMB1, LTO1, SEC61G, TFEC, ARSB, CAMK4, ETV2, MIEN1, CLCN2, GRM1, ETFDH, ATOX1, TMEM50B, FGF13, SEL1L3, SRMS, BST1, POLR3D, CDH12, PHF3, CABLES1, C1S, SSTR4, AVIL, BDKRB2, CHRM5, CCT2, ADRB1, FOXA2, BMP1, SEC62, ALOX15B, ACSL1, AMY1A, GALR1, AP2M1, DYNC1I2, LLGL1, CA4, KLF9, GABPA, CA5A, THRSP, GDNF, MGMT, ATP2A2, CENPB, PRELID3B, BCAT1, PTPRD, TPTE, ATP5MC1, PDCD6, FGF19, ROBO2, BLK, C3, NPBWR1, DCC, VDAC3, ARCN1, CLK2, FCGR1A, ZFP36L1, EMD, C1QC, ENSA, CHRNA7, CEBPG, CCNE1, GTPBP4, KDSR, IDO2, GLO1, ARF4
Column: NIHMS629713-supplement-Supllementary_information_2.xlsx-S_Table_6-Copy_Number-Unnamed_15
Caption: matched normal material from 230 previously untreated lung adenocarcinoma patients who provided informed consent (**Supplementary Table 1**)

Genes (91): CALB2, OS9, GNA12, ARRB2, CA6, GAB2, F11, GHR, F8, SLC38A4, TCEA2, TBCB, RHOA, RFX3, CASP9, CALM1, CA4, ADPRH, ELANE, DSC1, GALR1, ATP2B1, GLP1R, CCKAR, MFAP4, LYN, THBD, C3AR1, ADAM32, CYB5R3, BICD1, MDFI, MKI67, GRP, CETN2, NRIP1, TNIK, CGGBP1, CACNG1, MYEOV, FRG1, ALOX5, ATP6V1B2, KAT6A, SLC12A7, FAT1, TES, ATM, FRS2, SBF1, GRIK1, BNIP3L, CCIN, CAMLG, COL9A1, ZFP36L1, POLR3D, CD22, ALDH7A1, RUNX1, CPN2, AUH, ZCCHC4, CTSK, CHRNA7, CAPS, PYGB, TTC39C, RPS6KA2, GPI, BNIP2, SEC62, DEFB4A, AMY1B, TRPM1, ATOX1, FCGR1A, ATIC, FHL1, NELFCD, BMP1, CDH18, FRZB, CLCN2, CHGB, ALX3, HIVEP2, SUMF2, PGAP3, CKMT1B, ZNF451
Column: NIHMS629713-supplement-Supllementary_information_2.xlsx-S_Table_6-Copy_Number-Unnamed_16
Caption: matched normal material from 230 previously untreated lung adenocarcinoma patients who provided informed consent (**Supplementary Table 1**)

Genes (88): FLG, ANXA8L1, COL12A1, BUB1B, AGTR1, MCM4, GPR160, KIF1A, MAPK7, MOCS1, PPP6R2, NCAM2, GPER1, CCND2, CKS2, CST8, CBFA2T3, CAPZB, IFNGR1, TENM4, CHCHD2, FLNA, TYMP, CHMP2B, BNIP3L, TPPP, FXYD2, PTPRE, BAAT, IDI2, GAD1, ASGR1, GRP, ANKRD29, TNIK, RUNX3, CLN8, CD7, GPC3, SSTR4, TPD52L2, ANAPC4, AMY1C, CHRNA2, GAMT, CAST, EEF1AKMT3, CBR1, ALDH7A1, GAL, CD38, SERPINA6, BLK, EPB42, CPSF6, CTSS, NDN, AMPD1, RPAP3, CPN2, CRYGS, CALM1, CKMT1B, ACSL1, RLN1, CSNK2A1, CACNA1C, DAB2, CHRNA6, C1R, DSC2, CLIC2, LMAN1, BCL7A, POLR3D, COX6B1, ATP5MC3, CACNG1, LGSN, FRG1, CD70, TBXT, BTG3, CEBPA, HMGCS1, FFAR1, GUCA1A, BHMT
Column: NIHMS629713-supplement-Supllementary_information_2.xlsx-S_Table_6-Copy_Number-Unnamed_17
Caption: matched normal material from 230 previously untreated lung adenocarcinoma patients who provided informed consent (**Supplementary Table 1**)

Genes (91): BHMT, CLU, CEBPG, CCND2, ANK3, CASP9, GPR160, AHSG, AAMDC, BNIP1, GALNT3, CRYGS, ZNF654, TNFRSF6B, IL22, SEPSECS, CNGA2, ING2, TMPRSS15, TUBB8, GPX4, HNRNPA2B1, FGF10, FAT1, ADAMTS20, AP3M2, MYOM2, USP25, MOS, CHRNA2, THBD, AMY2A, CNGA1, RAB23, SERPINA6, FFAR3, BTG1, ATP23, NFYA, IL7R, CD93, CD7, FBLN1, COX7A1, FMO5, IGF2R, CBR3, ECM1, GPM6A, CD79B, CD4, CDH1, ANO1, ASGR2, EXOC3, TNFRSF8, AMPD2, RAB22A, MAP2K3, CDC34, HPRT1, SMAD4, TBP, G6PD, CCNB1, MRPS17, COL19A1, BARD1, KIF1A, DUT, FKBP1A, ZBED4, OCA2, ENTPD5, CACNA1D, FLG, RLN2, KLF9, CAPN3, C1S, UROS, GABRA5, LMAN1, CLTA, DGKG, BNIP3L, MYNN, CXCR5, GUCA1B, DSC3, BMP1
Column: NIHMS629713-supplement-Supllementary_information_2.xlsx-S_Table_6-Copy_Number-Unnamed_18
Caption: matched normal material from 230 previously untreated lung adenocarcinoma patients who provided informed consent (**Supplementary Table 1**)

Genes (88): COX7A2, CBL, POLR3D, SCARB1, EFNA1, NXT1, MDFI, MYNN, POLR2E, CA9, GJA5, CDK3, AMY1A, CLU, SLC25A20, ALAS1, HOXA1, CTSL, CD79B, BTF3, CHRNA2, GABRB3, EPB42, RSF1, LIFR, MBD1, CIRBP, GRB14, CDA, PPP6R3, BCS1L, HMGB2, LANCL2, CD9, RUNX3, FOXN3, GNRH2, BARD1, TBCB, PPARA, FYB1, DPYSL2, RBM11, DSG1, BNIP1, FRG1, CXADR, DKK4, CDH3, FMO5, HSPA13, TUBB8, ADAM12, SLC1A1, ENTPD5, SMAD2, CHRM5, SLC38A1, EIF5A2, ETV2, PRPSAP2, FFAR2, PGC, CD4, DGKG, NPEPL1, SNRPN, ARFRP1, IRF2, CTAG1B, DLGAP2, DLG1, AMY2B, SCO2, CCNH, ASPA, IGSF1, LGI2, HMGCLL1, CST7, ARL13B, OPN1MW, MARCHF9, SLC35E3, KIF25, CRMP1, MYBL1, C3AR1
Column: NIHMS629713-supplement-Supllementary_information_2.xlsx-S_Table_6-Copy_Number-Unnamed_19
Caption: matched normal material from 230 previously untreated lung adenocarcinoma patients who provided informed consent (**Supplementary Table 1**)

Genes (91): TPTE, OXCT1, MCF2, TEX28, FOXN3, TNFRSF8, CLU, CNN2, PUS7L, HOXA2, CD3D, ALCAM, SMAD4, C6, AGAP2, THAP1, BMPR2, OPRK1, CHAD, VOPP1, GOLGA7, CDH13, KLKB1, CCIN, GDI1, CST8, DLG1, CAMP, MRGPRD, CACNA1C, DUSP4, SMARCA2, CD9, IL26, CDK7, TJP1, KIAA1586, BNIP3L, TUBB1, CD27, PRTN3, TBC1D19, RGS19, CMKLR1, GABRG3, UTF1, NAPB, SLC7A14, DSG2, CD14, ACER3, CHGA, FBN1, HPN, MAPK11, CLC, DYNLT2, HPGD, EFNA3, ATP1B2, RCAN1, BCS1L, GJA5, CTBP1, MEA1, EIF5A2, EEF1A1, IDH3B, SHMT1, ANXA7, HOXD1, GDNF, GJA8, IRX4, CDK3, MBP, GK3, CHRNA7, ARHGEF10, AMY1B, CTSB, PRPH2, CDC42, RHOC, RABL2B, LPA, BTF3, GPI, CADM2, ASZ1, DVL3
Column: NIHMS629713-supplement-Supllementary_information_2.xlsx-S_Table_6-Copy_Number-Unnamed_20
Caption: matched normal material from 230 previously untreated lung adenocarcinoma patients who provided informed consent (**Supplementary Table 1**)

Genes (87): DVL3, C6, CEP72, CHAD, GABRA5, PI4K2B, BMPR2, OCRL, PDE7A, CCND2, GPM6A, USP35, COX6A1, MLC1, MAS1, C3orf38, MC4R, CCK, GJA8, BOK, CHGA, FFAR1, DKC1, ATP1A1, SAXO6, DGKQ, EPHA7, MOCS1, ATP2A3, IL9R, CDA, KBTBD11, LRRC31, CTSB, NRIP1, MRGPRF, SLC7A14, COX6B1, LRP3, MTNR1A, C7, PRKAA1, THAP1, RPS15, AMT, TBCC, AMY1C, GANC, DSG3, CDH15, CD93, CD72, CDC25C, RNF170, CD52, SMAD7, GZF1, VLDLR, PHACTR3, ANXA11, ITPA, CD69, DYRK1A, DAPK1, CSNK1G2, THBS2, CD3E, CD27, CDO1, PRPF6, EFNA4, IVL, EHHADH, SREBF1, HOXD3, GLRX3, CKB, GHR, HOXA3, UBE3A, MAPK12, CKMT1B, COL21A1, CLTC, EGR3, VSTM2A, CHRNA2
Column: NIHMS629713-supplement-Supllementary_information_2.xlsx-S_Table_6-Copy_Number-Unnamed_21
Caption: matched normal material from 230 previously untreated lung adenocarcinoma patients who provided informed consent (**Supplementary Table 1**)

Genes (89): SBF1, CDK7, MBD1, CYP19A1, CDK11B, STIM2, AHRR, KCTD14, TFEB, DPYSL4, MAP3K4, FNDC3B, PENK, HOXD4, GABRR1, DTNA, POM121L12, CKB, DNASE1L1, TOP3A, NUP107, TMEM117, ERG, NFYA, SMARCA1, GMEB2, CDKN1B, C7, ENTPD3, DMTN, CETN3, TLR3, CASP8, PHC3, ECT2, ENSA, MKRN3, C1QBP, ING2, CKS2, CHRNB3, RNASET2, CD69, NOTCH2, MECP2, ECM2, CRIP1, MRPL21, STK11, BOK, RCC1, GCHFR, CD4, GABRB3, FFAR3, ME2, COX7A1, OXT, HOXA4, MAG, SPAG11B, ABHD12, CLTC, AMY2A, CLDN8, ATP5PB, DPYSL2, CD3G, GRIA2, C9, DAPK3, MAPK8IP2, VGLL3, APEH, KHDRBS2, DEFA1, EIF4A2, DHX15, PRLR, RNF170, CRY1, HOOK3, COX4I1, HMGCS1, GGTLC1, PUM3, ZNF831, FAS, COL1A1
Column: NIHMS629713-supplement-Supllementary_information_2.xlsx-S_Table_6-Copy_Number-Unnamed_22
Caption: matched normal material from 230 previously untreated lung adenocarcinoma patients who provided informed consent (**Supplementary Table 1**)

Genes (88): DUSP9, CSRP2, FBXO25, UPK3A, CASP10, CLTA, PLAG1, PTGER4, C21orf91, MED16, STMN3, CHD1, PLXNB2, CLCN6, GABPA, S1PR3, DUSP4, CDO1, C9, PCED1B, ARL3, CHEK1, APOD, CHD4, EIF4G1, CDKN1B, GABRR2, CDC25A, SMIM19, NXT1, KCNK5, EHHADH, GABRG3, DRD5, ADAMTS1, CAMK4, CCDC149, MYO5B, FECH, MRPL36, CSTL1, EPHX2, TPCN2, BEND6, COX11, PDIA3, MBP, FCGR1A, ALG8, ACTRT3, COL1A1, LRRC31, IRF2, RAB3IP, IL7R, AMY2B, RCL1, CTRB1, MAP3K5, SOX3, HOXD8, CRIP1, PCNA, HOXA5, MPP1, BCL9, CASP8, CFD, DEFA3, ECH1, TUBGCP2, CD68, DAO, MCL1, FFAR2, RNF112, GINS4, PEX6, CDC42, QKI, CRIP2, PDZK1, CD9, NPHS1, DUT, HMGB2, VEGFC, CLU
Column: NIHMS629713-supplement-Supllementary_information_2.xlsx-S_Table_6-Copy_Number-Unnamed_23
Caption: matched normal material from 230 previously untreated lung adenocarcinoma patients who provided informed consent (**Supplementary Table 1**)

Genes (87): HPGD, PHC3, PGC, RHOC, CAMK2A, NCR2, LTO1, EXTL3, BRD9, ARID3A, RAD1, EPHB3, CAPZA1, CHD4, EMD, AFDN, HOOK3, SMCP, DEFA4, CREBL2, EVC, APC2, PDE10A, PEPD, BMPR1A, PCSK2, RTEL1, CASP10, HERC2, ANO6, CD52, NARS2, SAMSN1, GANC, BRD1, COL15A1, BEST3, COX11, HPN, FBL, CLCNKA, CYBA, DCN, GPAT4, DIO2, CRIP2, VSX1, DUX4, KLKB1, CD28, RWDD2B, CRYAB, HOXD9, CD27, CST9L, KDSR, MTCP1, EIF4A2, CISH, GART, FANCC, NARS1, EYS, LIFR, RPL37, EPB42, CETN3, ARF4, CKMT2, MC4R, CAMK4, CTSB, SORBS2, PRKDC, CHD3, DMRT2, WNT7B, GCLC, EGR3, PI4KB, HOXA6, COPS3, DAO, CSH1, STX19, LRRC34, AGPAT5
Column: NIHMS629713-supplement-Supllementary_information_2.xlsx-S_Table_6-Copy_Number-Unnamed_24
Caption: matched normal material from 230 previously untreated lung adenocarcinoma patients who provided informed consent (**Supplementary Table 1**)

Genes (87): ACTRT3, BNIP3, EEF2, APCDD1L, CREBL2, RPL37, ITPKA, CLCNKB, PDYN, SMIM20, NKX6-3, ZNF713, GRIK1, CHD1, MED20, FBN1, RAB2A, TAFA5, HOXA7, XPNPEP2, BAGE5, INSL6, ETV5, CSH2, USP16, NFATC1, CSH1, ATN1, DUX4, CD69, ERCC8, PRKAB2, CAMK2A, RPL22L1, OPN1LW, DIO3, EIF4G1, DIO2, GRIK2, GATM, MYB, FXYD1, ABCA7, SOX18, IRX1, MTNR1A, CST9, CD28, ME2, CAMLG, APMAP, CEP43, ARID2, CTSL, RCC1, PTK2B, DDX6, LRP3, ETV2, DEFA5, TMEM11, SELENOP, FBP1, F8, GALR1, FDPS, HOXD10, CCR1, FGFR3, DEFB103B, INTS4, RHOA, NOTCH2, CHRND, EIF4EBP1, CHRNB1, DHODH, SNURF, CASQ2, RERE, EPYC, DCN, PIM1, LRRC10, MYO10, CELSR1, SMIM19
Column: NIHMS629713-supplement-Supllementary_information_2.xlsx-S_Table_6-Copy_Number-Unnamed_25
Caption: matched normal material from 230 previously untreated lung adenocarcinoma patients who provided informed consent (**Supplementary Table 1**)

Genes (83): NCAPH2, SERPINB2, RPL10, AP3S1, CSMD1, CSH2, FXYD3, CHRNG, CAMLG, BAGE4, PPP6R2, CAMK2G, CNR2, AMIGO2, NMBR, GPAT4, ING2, KDM4C, PDZK1, EFNA2, CCT8, GCHFR, PSMB4, ATP1A1, CANX, DEFA1, B3GNT6, ULK2, F9, CDKN1B, FGL1, CKMT2, SELENOP, CHRNE, HOXA9, CHN1, FRS3, ATN1, DDX10, FGF7, FXN, CTSV, ZIC3, GALNT1, HOXD11, NQO1, CD2, MAG, FLG, CSHL1, DMTN, NEK1, VENTX, LIME1, CCR3, PPP2R5D, GABRA2, EPHB3, PLCB4, IVD, PHC1, RP1, SBNO2, LRRC34, GPI, DIO3, SKP2, FGF12, CLCN6, EPYC, ZDHHC11, GSTA4, FAM149A, DTX1, MYO5B, ATP1B3, NAPB, HLCS, LRRIQ4, ARHGAP11A, DEFA6, NPR3, DLST
Column: NIHMS629713-supplement-Supllementary_information_2.xlsx-S_Table_6-Copy_Number-Unnamed_26
Caption: matched normal material from 230 previously untreated lung adenocarcinoma patients who provided informed consent (**Supplementary Table 1**)

Genes (83): SAMD7, DEFA3, PHC1, IFNAR1, ATP5PB, SKP2, FMO5, DLAT, PRNP, FFAR1, NPHS1, PDIA3, RPL22L1, GAS1, CANX, EMP1, COX7C, DYNC1H1, UCKL1, MCPH1, ATP2B2, FAN1, CD53, CSHL1, CALY, HOXA10, NKX6-3, GABRA4, EPHX2, MAPK13, GFRA2, PEMT, HCRTR2, LPCAT1, BAGE3, CLDN7, OPRM1, GATA6, ELANE, CAST, HOXD12, SCN1B, APOBEC2, GP5, DLL1, ZBED4, TLR3, CLK1, DTX1, BTG3, CCR4, CHD4, ATP8B1, CASP7, MOV10L1, FGF13, GZF1, DEFB1, PSMD4, DLST, VAMP7, RPS20, ERCC8, CST11, CSNK1D, OXCT1, PI4KB, DPEP1, DUSP6, LTK, IRF2, SLC1A3, CHRNA1, CORT, KANK1, AP3S1, CLCNKA, NARS1, ETV5, ARHGAP45, ZNF75D, GABPB1, GDPD4
Column: NIHMS629713-supplement-Supllementary_information_2.xlsx-S_Table_6-Copy_Number-Unnamed_27
Caption: matched normal material from 230 previously untreated lung adenocarcinoma patients who provided informed consent (**Supplementary Table 1**)

Genes (80): MAP1A, ATP6V0B, MPC1, RANBP6, NFATC1, EIF2B1, GABRA5, CYFIP1, DEFA4, DEFB104A, SERPINB5, ENO2, HOXA11, CSNK1D, DUSP6, CRHBP, MIOX, PEPD, PCMTD2, PDLIM3, DEFB4A, CLCNKB, HRG, DBX2, HTR1B, FANCA, DDOST, LRRIQ4, AQP11, GBA1, CCR5, CLPTM1L, CMTR1, RFX5, DPAGT1, PRKAB2, SLC25A10, PRPH2, DAZAP1, HOXD13, GRP, FFAR3, MECOM, COL3A1, KLKB1, EXTL3, FLNA, EIF5, CYLC2, CAST, IFNAR2, ATP6V1A, SLC1A3, GCNT1, APLN, SDCBP, DYNC1H1, CRK, CHRND, VEGFC, ELAVL1, SCO2, CNTN1, CD58, UQCRFS1, ENTPD1, SYNDIG1, COX7C, FBXW10, PTPRA, PRKN, CFAP46, ADAMTS5, GABRB1, ZBTB35, CCNB1, AP3S1, ZNF717, GNRH1, EMP1
Column: NIHMS629713-supplement-Supllementary_information_2.xlsx-S_Table_6-Copy_Number-Unnamed_28
Caption: matched normal material from 230 previously untreated lung adenocarcinoma patients who provided informed consent (**Supplementary Table 1**)

Genes (81): CHRNG, CRHBP, ENTREP2, SNAI2, HTR1E, CLDN22, ACSS1, PRAG1, CHODL, SERPINB2, UBR2, ATR, SRSF3, DAPK1, VBP1, LTN1, ZBTB35, PCMT1, LAMA3, ENO2, RORC, DHX32, GABRB3, DFFA, GNAQ, GABRG1, USF2, GLRA3, ELK3, CCNG1, CTNS, IFNGR2, DRD2, CCR8, SLC2A4RG, ITPKA, EIF2B1, MEIS2, RAI1, SERPINB8, COL4A3, RTL8C, CD274, OSMR, RRBP1, EPS8, CHI3L2, FXYD1, GSR, FMR1, DPYSL2, CNR2, ADGRE1, HAPLN1, KCTD21, ADGRB2, PSMB4, NKD2, SAMD7, CREBL2, FGF12, PANX2, UNC93A, DEFA5, EIF2S1, MTNR1A, COX7C, CYB561, HOXA13, PKDREJ, PTK2B, FRG2C, CCNB1, CDK1, HES1, FOXF1, SLC25A10, PRKAA1, FFAR2, ITGA6, PCSK4
Column: NIHMS629713-supplement-Supllementary_information_2.xlsx-S_Table_6-Copy_Number-Unnamed_29
Caption: matched normal material from 230 previously untreated lung adenocarcinoma patients who provided informed consent (**Supplementary Table 1**)

Genes (79): SRPK1, PPP2R2D, ALG12, F8A1, STX2, CCNG1, SIGLEC1, GJA5, SLC25A14, COL8A2, PHF10, SERPINB10, GGTLC1, IMPG1, DLG4, NPAP1, ECM2, NEK1, S100A10, ELK3, URI1, LMAN1, AK3, ICA1, HNRNPL, CSF2, CLDN17, BCL9, DUSP4, ATP8B1, OSMR, CNN3, DEFA6, CYB561, FOXL1, EPS8, NUP50, TMEM212, GAK, PDCD2, GTF2E2, MFAP1, TDRP, FAM174C, ACE, PRLR, FXYD3, IL1RAP, HNRNPK, ETS1, ZNF512B, GRAP, BCHE, ITGA4, GABRG3, IL10RB, DDX11, TCEA1, GHSR, NDUFC2-KCTD14, AFF2, HAPLN1, EIF5, PSMD4, EML1, CCNH, FDFT1, CHAT, ETV6, FCER2, SORBS2, IVD, CLK1, COL4A4, CRHBP, NEIL3, NUP155, E2F2, DAAM2
Column: NIHMS629713-supplement-Supllementary_information_2.xlsx-S_Table_6-Copy_Number-Unnamed_30
Caption: matched normal material from 230 previously untreated lung adenocarcinoma patients who provided informed consent (**Supplementary Table 1**)

Genes (78): AIFM1, FGF6, KCNE1, UFSP2, PAIP1, FOXC2, DPH1, CSF2, COL11A1, PDCD5, TRPM1, CRELD2, BCCIP, SAP30, COL3A1, ERICH1, GRK4, ECE1, COL5A2, LTK, NUP155, RABL2B, CD14, CSTL1, WDR18, G6PD, SPATA6L, CCNH, BMP8B, COL16A1, KNG1, IL6, GALK2, FUT3, CCDC127, EGR3, TTPA, LPAR1, DEFB1, PTGER4, ME1, SERPINB5, SNAP25, ETV6, CSNK1G3, PEX7, ACE, HAPLN1, CHUK, NRG1, ATN1, STX2, FGFR1, GJA8, GOLGA3, COL7A1, BCL6, LIPI, RFX5, LRP2, FDX1, HSD17B3, ERH, BICRAL, NPY1R, HPN, AKAP10, SMAD2, SERPINB13, HEMK2, GP5, POLR2I, TBCC, UBL4A, FNDC11, DDX5, ERMARD, S100A11
Column: NIHMS629713-supplement-Supllementary_information_2.xlsx-S_Table_6-Copy_Number-Unnamed_31
Caption: matched normal material from 230 previously untreated lung adenocarcinoma patients who provided informed consent (**Supplementary Table 1**)

Genes (79): ABCC2, DDX5, KLF13, SERPINB8, CTNNB1, NDN, HAND2, UBE2V2, NEUROD1, LPP, IARS1, MRPS30, GOLGA3, CST9L, LRRC27, EPN2, BRDT, DVL2, ADM2, ITGB8, FGL1, HRG, EPHA2, PLPPR3, PLAGL1, DEFB4A, CSF2, AGPAT4, USP25, ZNF254, GANC, FGF6, BDH1, GTF2H3, PHC1, ZNF596, CSF1, ESRRB, LGALS4, HTT, PMAIP1, DMTN, CSNK1G3, FKBP4, SMAD4, RAB33A, CD14, S1PR3, VCAN, MAP1A, KCNJ6, PLEKHG4B, SCN1B, VPS72, PPDPF, CDKN2AIP, FUT5, IL6R, COL4A3, LAGE3, EML1, CDC37L1, SNRPB, GABRA3, TFEB, MYO6, RORC, USP49, CD74, DLX3, LOXL2, NPY5R, PAIP1, RAD1, CORT, COL6A3, FLI1, PACSIN2, GALNS
Column: NIHMS629713-supplement-Supllementary_information_2.xlsx-S_Table_6-Copy_Number-Unnamed_32
Caption: matched normal material from 230 previously untreated lung adenocarcinoma patients who provided informed consent (**Supplementary Table 1**)

Genes (76): CDC25C, NSMAF, COL13A1, MELTF, MEIS2, FOS, PRICKLE4, CD74, EPHX2, ADAM2, RPL37, FOXM1, DPYSL2, VCAN, MFAP3L, RBM11, PPID, HGFAC, NFE2L2, C1QA, HES1, PLG, EMP1, SLC37A4, OCA2, CX3CR1, TCHH, SMOC2, GATM, FKBP4, SNRPB2, LFNG, COL4A4, CSF3R, MAPK4, LGALS7, S100A1, GRAMD4, NT5E, CST9, SLC10A3, DMXL1, LPL, DNAJC5, ENO1, ILF2, MAGEL2, KISS1R, DLX3, TRABD, FOXL2, MRPS30, HAL, CPS1, NFIL3, GTF2H3, DLX4, ERH, NNT, GABRE, GARRE1, CSNK1G3, SERPINB10, FANCC, PLGRKT, FUT6, DRC4, KCNJ15, SMAD7, KCNK5, DBT, USP22, ARHGEF6, ADGRA1, TYROBP, EFNB3
Column: NIHMS629713-supplement-Supllementary_information_2.xlsx-S_Table_6-Copy_Number-Unnamed_33
Caption: matched normal material from 230 previously untreated lung adenocarcinoma patients who provided informed consent (**Supplementary Table 1**)

Genes (76): S100A2, PLCB2, GCHFR, MFAP1, EIF4A1, CREB1, PDE1A, DPYD, ZNF536, OPN1MW, SOX12, ENO2, MBD1, EPB41, FOXM1, COL5A2, MAGEC1, IRX2, HAL, GAMT, TKTL1, GAPDH, CYP8B1, GCSH, ZNG1A, TUFT1, NINJ1, UBE2K, ADAM29, SERPINB13, DUSP4, GFRA2, VCAN, NNT, IL1RAP, ERN1, IVL, DDOST, DHRS7B, CTNNA1, DEFB105A, TTLL12, DLX4, CDC25C, ESR2, TTC33, SELENOP, TREM2, ZGPAT, FRMD1, MEOX2, PSMB1, RNF8, LRP3, RAB27B, PGM3, GRIK4, MTMR10, UQCRFS1, NKX6-2, HPD, SELENOO, LRP2BP, RGS20, GALC, MSR1, BTD, CDH6, CLN8, MUC4, DHFR, MSMO1, COL17A1, FBP1, C1QB, NCAM2
Column: NIHMS629713-supplement-Supllementary_information_2.xlsx-S_Table_6-Copy_Number-Unnamed_34
Caption: matched normal material from 230 previously untreated lung adenocarcinoma patients who provided informed consent (**Supplementary Table 1**)

Genes (76): GLG1, KNDC1, DFFA, C1QC, NTRK2, IL12A, TMPRSS15, DMXL1, STOX2, EGR3, HDAC10, IKBKG, SERPINB3, PDIA3, MLC1, RAD51, EFNA5, GGH, GDI1, COL6A3, IGF1, DEFB106A, TLL1, TCF15, PDK1, EIF5A, DAG1, EVPL, ANXA10, MBP, NUDT1, PMAIP1, RPS6KA2, H2AX, GNB3, GSTZ1, USF2, EPHA8, ERN1, MAG, S100A3, FKTN, SKP2, NDUFB5, EXTL3, TREM1, EPS8, GUCY1A2, CST11, DR1, NIPBL, TTC33, TRPM1, GNRH1, HELZ2, HPD, POTED, NSMCE3, H2AC18, GNA11, CDH9, CRYBA2, CTNNA1, B9D1, MAP3K8, MIDN, CDH6, KCNN3, HMX1, GAPDH, SLC9A6, RIC1, NCR2, ESRRB, POU3F2, NEFM
Column: NIHMS629713-supplement-Supllementary_information_2.xlsx-S_Table_6-Copy_Number-Unnamed_35
Caption: matched normal material from 230 previously untreated lung adenocarcinoma patients who provided informed consent (**Supplementary Table 1**)

Genes (77): FAM50A, HMBS, EPHB2, MTG1, FNTB, GSR, DFFB, HAS3, NDN, KNG1, IGF1, GNB3, BPTF, FOXE1, MAPK4, MAP3K10, TLR3, ROR2, FBXO4, MED20, MRPS10, SLC1A3, EIF4EBP1, S100A4, GTF2A1, SHANK3, AMACR, CDH10, SCRG1, COX15, ATP10A, OPA1, DMRT3, DHFR, GPR19, CYP7B1, LMNA, CDH9, R3HDM4, CFAP97, ZNF146, CPS1, TGM3, SGK1, ENO3, EVPL, HCFC1, ITSN1, DNASE1L3, GTF2A2, GNA15, CACNA1D, ENOX2, COXFA4, TVP23B, C8A, PTK2B, KIAA0930, LTA4H, SLC6A19, F2R, SERPINB4, SCN1A, DEFB107A, H2AX, S1PR1, ETV6, PRIM2, CRYGA, UBA2, ZBTB46, IDUA, DMXL1, NEFL, RYR3, H2AC20, MC4R
Column: NIHMS629713-supplement-Supllementary_information_2.xlsx-S_Table_6-Copy_Number-Unnamed_36
Caption: matched normal material from 230 previously untreated lung adenocarcinoma patients who provided informed consent (**Supplementary Table 1**)

Genes (75): NFKBIB, FXN, URI1, OCA2, RBPJ, DVL1, LUM, SLC22A1, SPCS3, MYO15A, SLC6A18, DHFR, FASN, GPR19, MAPK8IP2, RAB27B, NIPA2, SIM2, FANK1, TARS1, TTLL2, ERMP1, DIAPH1, ME2, VEGFC, DUX4, OMD, HMBS, CDH12, GNG7, BPTF, FDFT1, NKX3-1, TUBGCP6, SAMD10, SCN2A, CUL7, S100A5, DOCK3, ZNF133, DMTN, SPRY3, HMGB3, HDC, GRIN2B, H2BC21, HP, F2RL1, WDR70, FOS, SAYSD1, EXTL1, MTFR1, CREB1, CRYGB, NIPBL, PLAC1, SCG5, KCNC2, CPN1, TCF4, C8B, KPNA4, FGF6, TMEM147, CELSR2, GTF2E2, PAK2, NPY, HSPA8, BRF1, CDH10, FGF11, TMEM259, SLC25A20
Column: NIHMS629713-supplement-Supllementary_information_2.xlsx-S_Table_6-Copy_Number-Unnamed_37
Caption: matched normal material from 230 previously untreated lung adenocarcinoma patients who provided informed consent (**Supplementary Table 1**)

Genes (75): CRYGC, DIAPH1, ZNF236, F2RL2, E2F2, FDXR, SLC5A3, ATF2, PLCB2, IDH3G, CHRFAM7A, HBEGF, PDCD5, POP4, PCYT1A, ST18, PALLD, RASD1, NRG1, CREM, CNPY3, CAMP, S100A6, FUT8, GAS1, CA6, PCM1, ONECUT1, EYA3, CDH18, TRAPPC11, PDCD1LG2, GRIN2B, EPHX2, REEP6, KITLG, MKNK2, NPHS1, RPL17, GP1BA, HSP90AA1, PLXNB2, OGN, H4C14, CCL28, GLRA3, SNRPN, MCL1, HPR, PDGFA, FAM120B, MEP1B, GUCY2C, SCN3A, SYCE1, CDH12, DUSP7, TRERF1, FASN, HSPB2, SLC22A3, EXTL2, HSPA8, FGL1, LETM1, LRRC14B, LTA4H, SIM1, ABHD16B, LPP, UTP14A, RAI14, FKBP4, MKKS, ZBTB35
Column: NIHMS629713-supplement-Supllementary_information_2.xlsx-S_Table_6-Copy_Number-Unnamed_38
Caption: matched normal material from 230 previously untreated lung adenocarcinoma patients who provided informed consent (**Supplementary Table 1**)

Genes (74): GRIN3B, PDGFRL, LMF2, MRPL39, LRPAP1, PRAP1, SMCP, PDE10A, GPS2, CRYBA2, ALKBH5, HTR3A, KCNA1, TMEM267, CTAG2, LDOC1, FGR, PIP5K1A, GCNT1, SORBS2, BRD1, CRYGD, HBEGF, TOX, SERPINB7, FDXR, IDO1, GARRE1, DOCK8, MMP17, CENPU, OSMR, S100A7, SLC22A2, MELTF, FAM149A, FBN2, EFNA5, CDH18, IFI27, FOXM1, SPINT1, ELOVL4, LRFN2, RAD51, GUCY2C, SERPINB3, PIK3CA, MYO5B, FBXO4, PEPD, GATA4, UPK1A, LUM, HSPB2, F3, CTBP2, PMS2, PAX5, ATRN, CASR, SCN7A, IDS, SOD1, HSBP1, EXTL3, FOXJ1, CAPZA1, CELSR3, GALC, GPX4, ECE1, CDK7, FRS3
Column: NIHMS629713-supplement-Supllementary_information_2.xlsx-S_Table_6-Copy_Number-Unnamed_39
Caption: matched normal material from 230 previously untreated lung adenocarcinoma patients who provided informed consent (**Supplementary Table 1**)

Genes (75): FXYD1, EPHA3, SCN9A, RB1CC1, GAA, CDS2, RYR3, POLR2H, FBXO8, CDO1, LOXL2, GYS2, PLK5, ZNF536, MED9, MSX1, MTX1, SON, NARS1, MTOR, SLC7A9, S100A8, EGR1, GTF2F1, KLHDC7B, GUCY2D, SFT2D1, MLF1, PRKAR1B, SAP30, WWC2, IL9R, GFRA2, HTR3A, CPLANE1, TMLHE, XKR5, CAV3, SRP14, CDK7, C21orf91, ARHGAP8, RTL8A, TNFRSF11A, PCSK5, NUP155, EFNA5, CTLA4, ZFAND3, IL10RA, MAP3K7, FOXJ1, CRYGA, LKAAEAR1, PTK2B, ZNF511, APOBEC2, HSD17B2, FER, ITPK1, PNOC, PHC2, KCNA5, MSI1, FCGR1A, ITPKA, SOD2, SERPINB4, GAPDH, SLC45A2, KITLG, GPX2, ANXA9, GNAQ, CAPZB
Column: NIHMS629713-supplement-Supllementary_information_2.xlsx-S_Table_6-Copy_Number-Unnamed_40
Caption: matched normal material from 230 previously untreated lung adenocarcinoma patients who provided informed consent (**Supplementary Table 1**)

Genes (72): GSTZ1, GNRH1, MEGF6, PGM5, PSMF1, GZMM, MUC1, SLC47A1, TREML2, LPL, CDX1, PARP8, IL18, TBC1D22A, PPP2CB, SP3, SLC14A1, JAG2, EGR1, HIC1, CYP27A1, MBD2, CDO1, PLXNA3, GNB3, PACRG, CBLB, SCG5, HAND2, MAP3K7CL, BASP1, RXFP3, KCNA6, SNX25, RAC1, LYPLA1, GALK1, TBXT, IVD, STK38, MYL5, TPBG, IAPP, FXYD3, MMP17, MME, PPP1R2, HSPA13, C20orf204, THBS1, NFATC1, DEFB103A, FUCA1, IRF8, CASP9, ZNF507, MVK, ARHGAP11B, IRAK1, FOXD1, GAA, ITGA10, C10orf90, FDFT1, S100A9, FHIT, IL10RA, ETF1, CYP2C19, TPD52L3, HNRNPK, CRYGB
Column: NIHMS629713-supplement-Supllementary_information_2.xlsx-S_Table_6-Copy_Number-Unnamed_41
Caption: matched normal material from 230 previously untreated lung adenocarcinoma patients who provided informed consent (**Supplementary Table 1**)

Paper: PMC4231481 (part 1 of 10)
